Source: Rummagene, which extracts columns of genes from supplementary tables. Genes are given as human symbols even where the study used another organism, and not in the table's order.

Genes (9): CD36, FABP3, FABP4, FASN, GAPDH, LPL, PLIN2, PNPLA2, SLC27A1
Column: ab-24-0399.nxml-Table_2-Gene

Paper: PMC11917450
